Paper: PMC12206810 (part 1 of 2)
Source: Rummagene, which extracts columns of genes from supplementary tables. Genes are given as human symbols even where the study used another organism, and not in the table's order.

Column: fnins-19-1598336.nxml-TABLE_1-Genes
Genes (18): PFN1, MATR3, SOD1, SQSTM1, OPTN, TBK1, C9orf72, ATXN2, VCP, TARDBP, VAPB, ALS2, UBQLN2, ANG, HNRNPA1, SETX, MAPT, FUS

Column: Table_2.xlsx-Hoja_1-Genes
Genes (1368): CHKA, TSBP1, PYY, MYO6, TBKBP1, IL4, ATM, BECN1, MICU1, DNAH10, GOLM2, TPP1, SELENOP, TOMM20, CD5, HMBS, RPN2, GPNMB, SMARCA5, NOS3, SLC35G1, DIO2, HAAO, ZPR1, TNFAIP3, NBPF19, GGH, ANG, CLEC10A, HUS1, PTPRF, BLZF1, DECR1, RNASE1, COPS2, FLT1, PAH, GLB1, ATG7, CREBBP, HDAC3, HLA-DRB1, KPNA3, MAPKAP1, LRP1, DNAJB6, NUP42, TRAF6, GYPE, NOC2L, SMG1, MAP2, NOP56, PRPH, EYA1, SS18, PARP1, GBA2, CSE1L, RPS6, ZEB2, LYPD4, CLU, MOV10, PURA, FNIP1, CHRFAM7A, KANSL1, PINK1, VIM, PDGFB, AFMID, MYH9, GEM, CX3CR1, IGFBP2, UBC, SRRM2, CASP1, KCNJ11, RERE, LCT, MAOB, SUN3, TMEFF1, UFD1, CLIP1, IL22RA1, TFEB, MAPK1, RAB11A, PMP22, CUL1, GSTO2, CHI3L1, SH2B2, KNTC1, SRR, CHRNA3, FLI1, NR1H4, MTRFR, MYH8, CCR5, HNRNPDL, IL18RAP, GGNBP2, ZNF208, NEFM, ABCC2, GPT, MATR3, COQ2, CRHR2, HLA-A, C2, PIK3CD, GC, UNC119, PPARGC1A, PMCH, LIFR, EPO, USP10, HDAC8, FAS, KCNQ3, SRSF2, MBP, PXK, NEUROG2, BCL2, TAF15, TECR, RAB6A, RAB7A, MOBP, IL17A, ITPR2, SRSF1, ELN, MT-ND4, CXCL8, LZTS3, DPYSL3, DMD, ZBTB38, ABCA7, RET, ATAD3A, COX6A1, PPP1R12C, MT3, GOLPH3, SLU7, NEFH, USO1, EDN1, PRL, STIP1, SUMO3, INTU, NPY, PCNX1, ITGB2, HTT, CASP4, NEFL, STN1, XBP1, NRXN3, MIF, CTSA, VCP, UPF1, LPL, HOMER1, KIF5A, CFTR, SLC52A3, SGPL1, LY6E, NUP188, PAPPA2, BMPR2, VAPA, DDX6, TRA, ACE, TXNL1, FABP9, NGF, HSPA1B, AKT1, SQSTM1, DAO, H2AX, HSPB6, POLG, BICD2, HK1, MYH6, EIF2S1, GEMIN2, CA3, ZNF436, TREM1, DENND11, TTN, MDH1, MED25, RICTOR, POLI, SIRT3, ERVW-1, DDX5, GSTA1, MAOA, ERN1, C5, HDAC9, RMDN2, TDP2, TNFRSF11A, RHOT1, KNG1, DCX, MIA, SPG21, CHIT1, SNCG, SLC17A7, GBA1, PLEK, AKAP9, SLC7A10, NUCLEOLIN, ATXN8, SHBG, GDNF, MT-ND2, ATXN3, ERBB2, SIGMAR1, HLA-DRA, DICER1, CHMP3, CERT1, CDK6, KCNQ5, MAF, CAPN1, ACSL1, RAB1A, TMEM106B, SCN9A, MARCHF8, MIGA2, GHRH, WDFY3, HSP90AA1, SYNM, APEX1, KCNJ8, SYNE1, WASHC5, LAT2, CCND1, SNRPC, ROCK2, SUMO2, FLNC, KIFAP3, LITAF, PBRM1, AGTPBP1, PNKP, CHRNA4, SMC2, ANKRD17, MTHFR, AOX1, ZDHHC6, CYP1A1, ADRB3, MFSD8, ABCC9, CNTF, ATG16L1, KCNQ2, TIA1, MAP6, EIF4EBP1, ZHX2, UNC13A, ZNHIT3, CD4, APOA4, IFT43, PSEN2, OGG1, PCSK2, RAPGEF5, IGFALS, FAF2, SORL1, RASL12, NSF, RBMS3, NBR1, SMUG1, XAF1, ABCC8, SIRT2, TRPM7, PRKDC, MYC, FNIP2, CD38, RAD51, CELF1, IL23A, IFT74, CHCHD4, CDH1, DCC, SHOX, ISL1, NDUFB2, DHFR, TMOD4, UBR5, RTN4R, CSH2, C7orf57, NPC1, ATF5, C9orf72, JPH1, FA2H, TP73, FERMT2, LGALS4, SMPD1, KCNIP3, AURKB, INPP5J, CD63, MPG, UNK, ELP3, DNM2, PFN1, RYR2, ZNF704, CYP2D6, HLA-DRB5, KDR, JAG2, HSD17B1, GLRX2, NCOA3, PRKN, RNF130, ACSM3, DRD2, FLT3, ACTB, SLCO1A2, DCTN1, MT-ATP6, HPRT1, PCNA, GDAP1, ABL2, MT-ND1, TNFSF13B, VMP1, GAA, MICA, WNT16, BANK1, CHD7, PNPLA6, TNNI3, GABARAP, PRKAA1, TRIP4, GHR, PSMD4, H2AZ1, CA2, KYNU, TMT1A, ADPRS, DDIT3, PPM1A, F2R, CDA, IRF3, DROSHA, MAPK8, CHST3, IGF1R, GPX3, KDELR2, ABCC6, KCNJ10, HNRNPA1, SIGLEC7, SORD, F9, DNAAF9, PVALB, TUBA4A, PDYN, E2F4, FTO, CSF3, ZNF687, FLT4, INSR, DHX30, C5AR1, IL6R, ARPP21, TPPP, SCN4A, CRP, CNTFR, MMP10, RBM14, TDP1, TNFAIP1, PLP1, CHCHD10, B4GALNT1, LRRK2, RAPGEF2, FLT3LG, TTBK1, CCNF, IL6ST, CA12, PON2, MEF2C, GAN, RNF5, CHGB, SNX32, ENO2, SLC1A1, CACFD1, GLE1, C3, SNCA, LYZ, GBE1, OSBPL3, CA1, SLC18A2, SETX, TYMP, ITGB3, ATP6V0A4, MCIDAS, PIK3CG, GRB10, HSPA8, LSM14A, CALM1, GRIP1, IL1B, GNE, PTK2B, DNAJC7, MYH7, ERLIN2, SPG11, ITPR1, VPS18, ANKHD1, CD2, ME1, CYP1A2, DNMT3A, WDR35, ITPR3, CDC42, RNPC3, PPP1CB, MTF1, UPF3A, RAN, VPS54, APC, GSS, ATG4B, DESI2, HSPA4, REG1A, ALPP, KLF4, FCGR3A, TFAM, HINT1, GABARAPL1, NT5C3B, CRYAB, RNF13, NAP1L1, CXCL1, C19orf12, MAD2L1BP, GJB1, YAP1, TRIM2, TP53, TYROBP, HLA-DQB1, MFSD11, PRNP, TUBE1, PITPNM1, TNPO1, MMUT, IRF7, SOCS3, CFL1, NFATC1, CALCOCO2, RBP4, TNF, PDIA3, DHX40, NVL, BCL11B, HFE, FGF8, RAB38, MME, TGM6, GFAP, GGCT, SLTM, MARVELD2, VEGFA, STATH, AARS2, EWSR1, ERCC8, TRIO, HESX1, GPI, SIL1, NUCB1, KLF6, ACP1, CAPN2, CAV1, PTHLH, ATOH7, CNTN4, NOTCH3, PLXNA3, CHRNB4, NEK8, CTSG, TECPR2, CAMK2N2, HDAC2, AGFG2, KRT75, CYBB, NUP62, STAT5B, HDAC6, NLRP3, AURKA, DBR1, NR3C1, RREB1, SNRPN, BAMBI, YWHAQ, FMO1, GRIK1, IL12A, SNCB, CLEC4C, SYVN1, ALAD, KIN, PKD1, ELP2, ATP7A, CHCHD6, OPA1, CHAF1A, GPR162, APRT, WASHC3, LILRA2, TSG101, COX8A, A1BG, BANF1, UBXN6, HPD, TBP, ZNF763, ALYREF, KIFBP, OMA1, IGHMBP2, SREBF1, SIGLEC9, SYT9, HEXA, ZFYVE27, CASP7, ABCD1, CREB1, AAAS, EREG, SUGP1, DHTKD1, MAPT, NR1I2, RGPD2, S100A6, ABL1, CAV2, AKAP13, BAG3, CPXM2, ATXN1, GOT2, CDK4, CSF1, STK39, ARHGEF2, CCL2, MARCKS, POLDIP3, ATF4, ABCB6, CSF1R, DNMT1, HNRNPC, ARF1, NPY4R, AIF1, GRN, TPH2, SPI1, RTN4, RUNX2, FXR1, PRMT1, L1CAM, P4HB, ACKR2, RAB7B, OXT, LEP, TRIM63, DNM1L, NFKB1, ANAPC11, PDIA2, ACO1, ATP6V0D2, GRIA3, SPINK5, AKR1C2, SLC18A3, RASGRF1, NCAM1, BBS9, DLG1, DNAJB2, VRK1, MMRN1, MYH14, KEAP1, ABCC1, ADAM15, STAU1, MMP3, FOSB, ZNF512B, HSPA1L, LIF, IGFBP4, BEST1, GLRX, IFNB1, XIRP2, POU5F1, TF, NPR3, ITGA2B, SLC25A37, PTPRT, MMP9, NOS2, CLDN1, UBQLN2, NPLOC4, FGF2, PARG, KCNT1, CALB1, FKBP1A, BIRC3, CSNK2A1, VCL, NMD3, SSNA1, CGAS, SCUBE2, MAP1LC3A, SYNGAP1, TUBA1B, ELAVL1, DDOST, RFK, PDC, DPP6, S100B, ATG14, BRCA1, INS, CYC1, HNRNPK, REN, BET1L, WDFY4, TOX, BSCL2, DDHD1, SVIP, GLT8D1, BDNF, SPAST, MDFIC, SH3TC2, KCNH6, PSPN, MND1, SELE, POLR3B, PLEC, ENPP2, H4C1, UPF3B, SOCS2, GAP43, TLR2, CA4, LRP5, IGFBP5, EIF2D, ATF3, FBL, RENBP, ORC1, CAMTA1, NLN, TMEM185A, ERBB4, GLYAT, FIG4, FUS, RBFOX3, ASPSCR1, CTSD, CADM1, INA, SCN3A, CFAP410, NFASC, FAT1, CD34, VSNL1, OSBP, NXF1, ARHGEF28, ANXA1, DERL1, LSM2, DISC1, SNRPB2, GPT2, TBC1D1, CD8A, HSPE1, IDUA, TIMELESS, ACSL5, NSFL1C, SLC25A1, XPO5, STING1, GSTZ1, LIN28A, GHRHR, WNT2, PPIA, TRPV2, HDAC5, CST3, SKP1, MAP1LC3C, MICU2, CD22, GLUD2, KCNIP1, DES, PRKCE, MAPK3, XPO1, CD14, TDO2, ETF1, SMN2, PHOX2A, TPSG1, SENP1, SNRPA, HDAC1, OXR1, AIFM1, SH3RF1, RBL1, EGR2, FOXO3, TSHZ1, EHHADH, SOD2, ANKRD27, WIPI2, ATP13A1, KRT36, ELAVL2, CXCL12, ANXA2, SUMO4, PIK3CB, TET2, MST1, RAD23B, CBL, ADCYAP1, MPO, TUB, HSPB1, STMN1, CRYZ, CCT3, CYP27A1, STMN2, RUFY3, MFN2, RXRG, C7, NAT2, LRSAM1, TARDBP, FBXO43, H1-3, HHIP, COMMD1, PLD3, NPTXR, TBK1, ATP6V0A2, IL18, SCFD1, UNC13B, DAB1, DNAH8, GATM, NONO, NKTR, CD68, CRTC1, POMC, SMN1, RELA, PTBP1, CASP8, CELA3B, NTRK1, AGXT, HSPB8, CASP9, CXCR4, SPTLC1, SIRT1, COX4I1, TNIP1, SMCR8, SLC25A18, G3BP1, ABCB1, BAG1, EIF4H, VDAC1, FUT4, CDC7, PLEKHG5, TMBIM4, GDF10, MAP1B, HSPA5, RARA, CTSC, CAT, TAB3, MTHFSD, EEA1, IGF2, BCAP31, CHCHD2, WDR41, HNRNPA2B1, TFG, MET, SLC39A6, IMMT, WASHC4, BRAF, ASPM, ZNF2, TXN, GSK3A, FLCN, SDHB, TNFRSF1B, KIT, GABARAPL2, AR, GAPDH, GSTP1, HNRNPH1, RAB32, NEK1, MAK16, ITGAM, MTOR, AOPEP, FGF21, TNFRSF1A, CHAT, FXR2, RRM2B, CRYM, B2M, PTPN4, MTMR2, RCC1, ISYNA1, RASA1, IL7, EIF4B, CSF2RA, KHDRBS1, ATG12, GSN, PHOX2B, MT-CYB, UTS2R, NFE2L2, UPF2, VMA21, CCDC91, GRIA1, CHI3L2, XRCC1, RBM20, IFNK, NRAS, TCIRG1, PIK3CA, UCHL1, HNRNPU, IKBKG, CYP7B1, IL10, MAP1LC3B, OR2F1, CACNA1S, DDX53, APP, CD19, CTCF, BTNL2, TIAM1, RMDN3, NUTM2B, SORT1, ARNT, UBE2V1, CAMK2G, FNBP1, GSTK1, SLC11A2, SNAI1, ADHFE1, FGD4, ATP8A2, SS18L1, LAMP1, RPS6KB1, HDAC4, NOS1, LOX, RB1CC1, ATL1, FGB, CTSH, HAS1, GAD1, SRY, FKBP9, RPL38, MSX2, KPNA4, RRAD, DNAJB1, NUMB, OCM2, APOE, PHGDH, SCNN1A, GPR15, GRIA2, ITM2B, EIF4ENIF1, FST, GPC3, TNFRSF11B, ZNF253, ZFYVE1, STAT3, ERCC6L2, BAX, NANOG, KIF1A, TNFRSF8, CHMP2A, COIL, SOD1, AGFG1, ATP6AP2, PVR, CX3CL1, EMD, STUB1, SARM1, PLCG2, GFER, CS, KDM2B, EIF2AK3, SLC7A5, FAF1, SPRR2A, BRD3, KYAT1, ALB, CD33, PPA1, PAK1, RAI1, UBTD2, MADD, HSF1, SLC16A1, AKR1C3, TRIP11, SCAF4, CASP3, KDSR, KANK1, ERGIC1, RORC, WASHC2C, CHMP2B, SLC25A28, LRP12, GDF15, CEBPD, RNMT, RCVRN, KIF1B, GLCE, TAX1BP1, NUP214, VDR, SLC1A3, DDX3X, RRM2, UQCC6, PDHX, CYP2U1, IL6, TP53BP1, CFAP54, BCAR1, RAB14, IL1RN, JUN, LMOD1, BET1, NMB, MYOD1, SPG7, CTSS, RAB5A, SNAP25, ZFYVE26, XRCC4, SAMHD1, PTEN, STK3, CP, ATXN2, HGF, HNRNPM, LIX1, EXOSC10, PON3, GRM1, CHCHD3, HNMT, PSEN1, ELK3, HNRNPH2, UHRF2, MBL2, ATP7B, DDX17, UBQLN4, SOD3, MAP3K4, MECP2, FANCC, FLII, TTR, CCL18, HSP90AB1, PLXNA2, XDH, TENM1, SLC17A5, GATA3, FOXA2, SLC7A7, ULK1, SH3BP1, DBP, GSTM1, MAP3K1, SPART, SOX2, RRM1, P4HTM, IGFBP6, PTMS, SLC52A2, SPAG8, PGBD5, FMR1, RBM45, ABCE1, ST3GAL6, JTB, GZMM, CD74, CLIP2, LIPC, EEF1D, CXCL10, LRP10, ATR, VAPB, ERLIN1, LRR1, ATG10, SNX1, WASHC1, STAU2, CFD, CASP6, SYNCRIP, NAIP, SLC52A1, RALGDS, CD28, SQLE, NPC2, NGLY1, PRKD2, TREM2, CCDC22, KITLG, GRIA4, DOCK4, GLA, PRMT8, DNAJA1, HEXB, PIAS4, ELAVL4, PARK7, CR1, TNFSF10, NDUFB3, DCTN4, NOTCH2, HMOX1, CAPRIN1, PICK1, MASP2, GARS1, RYR3, UBQLN1, FGF4, CYLD, LUM, CFC1, RYR1, TNFRSF21, ALS2, ADAR, ADAM10, ODAD2, NFIC, RAC1, CCDC3, HSPA1A, RAF1, UBE2L3, IFNA1, HRAS, CSF2, TPH1, ATF6, EGLN3, CAPZB, CACNA1H, FBN1, MTREX, LMNA, DRD3, ATP13A2, IGF1, MOB3B, TSPO, OPTN, S100A4, PTPN11, ZEB1, GSR, C9, UBE2D2, FOS, NUP54, ELAVL3, RBX1, CAPZA1, NEDD4L, IFNAR1, HCRT, SLC6A3, RHO, MMP7, RIPK1, GZMB, RPS4X, PIK3C3, NQO1, AMH, MEF2D, CAPG, IGFBP1, SLC1A2, NSD1, ACKR3, FGGY, BCL2L1, STXBP3, SUOX, NPM1, SLC12A6, TTBK2, PON1, CYCS, NIPA1, SFPQ, EIF3A, TFRC, EPHA1, PABPC1, LNPK, AGT, WIPI1, TMEM37, TGFB1, GCG, INPP5B, G2E3, TYW3, SLC19A1, GET3, YBX1, AICDA, CCS, RAB8A, TRIM37, TUBA4B, CHEK2, EP300, CMPK1, NALF2, UBE2N, CACNA1A, ANPEP, SOX5, NRG1, SH2B3, TLR4, NUP205, RAB29, GRPR, SUMO1, EIF4G1, EPHA4, WDHD1, HFM1, IGFBP3, SACM1L, ADARB1, EXOSC9, ANXA11, SNRNP70, SCN7A, SORCS2, RALY, LCN2, HNRNPA3, ELANE, LAMP2, APTX, MPZ, SH2B1, RNASE4, GH1, ARHGDIB, NCKIPSD, DNM1, TBL1XR1, NPRL2, DYNC1H1, LIG4

Column: Table_3.xlsx-Sheet1-Gene
Genes (1367): TGM6, SLC25A18, MTHFR, FLI1, RTN4, NR1H4, ANG, ABCC2, CD28, PTPN4, DHX30, TGFB1, ITGB2, CCL18, HDAC6, NEFM, RAB8A, CTSC, TYROBP, MAPKAP1, ATP6AP2, SH2B3, KIN, CRTC1, FLT3, PBRM1, DNAJC7, PAPPA2, SNAI1, PRKD2, HSPA1B, MST1, POU5F1, SNRPA, WNT2, CASP6, IFT74, CFAP410, HSF1, NPRL2, AURKA, BICD2, ITGA2B, SRR, HLA-DRB1, MAOA, PLD3, CASP9, RYR2, ADRB3, ME1, TP73, DAO, SMUG1, GSS, NUP54, CHGB, GDF10, AOX1, CALCOCO2, CAPG, XPO1, VEGFA, MAD2L1BP, SUOX, HK1, TNFSF13B, TFG, SIRT3, GSTO2, DNMT1, PLP1, DCTN1, NEFL, EIF4B, NCAM1, GLYAT, NCOA3, RYR3, GOLPH3, PRKN, PRKAA1, TNFAIP3, GAN, RPS6KB1, UNC13A, SMPD1, IL18, NPLOC4, BRCA1, IGFBP4, NALF2, HNRNPC, KIF5A, HSPB1, SCN9A, RAB29, FGGY, ZEB2, FUS, TRIM37, RHOT1, PPIA, IGF1, MARCHF8, IL1RN, ISYNA1, TRA, BAMBI, CD14, MYH8, HDAC1, OMA1, PDHX, FOXA2, UCHL1, ABCB6, ABCC9, LRR1, PIK3CB, ACKR2, WNT16, RAB14, TDP2, ADAR, AGTPBP1, CYP2U1, KDR, PAH, CSF1R, CBL, SMC2, TNFRSF21, FAT1, DNAH8, SLC16A1, ELAVL3, PRKDC, A1BG, CSF1, HCRT, HDAC5, CASP1, GDNF, GSTK1, SNRNP70, RAPGEF5, ITPR3, AKT1, SUMO2, FIG4, KLF6, AIFM1, MAPK8, TTBK1, JPH1, BET1L, UNC119, RRM2B, PTMS, MAP1LC3C, SH2B1, DNM2, MYH9, CRYZ, MCIDAS, CA4, POMC, TSBP1, HSP90AB1, CMPK1, MYH6, KYAT1, LMOD1, EPHA4, MTF1, OPA1, TSG101, NVL, TIA1, MICU1, ARHGEF2, PDIA3, AKR1C3, GZMB, NFASC, EIF2S1, H4C1, HUS1, SAMHD1, UBE2N, ATP7A, ADAM15, IGFBP2, ELAVL4, CD19, NOS1, SORL1, SH3BP1, RAB1A, FNIP2, PTK2B, MARCKS, FERMT2, CAPZB, NPM1, GSTP1, MTRFR, ZNF2, CDK6, KCNIP1, GGH, KDELR2, DRD2, ARF1, ALAD, IL6ST, IGFALS, SYNGAP1, CCND1, RIPK1, COX8A, AICDA, DYNC1H1, GET3, COX6A1, UBQLN4, SNRPN, TUBA1B, BANF1, SLC1A2, EPHA1, SS18, CACFD1, RUNX2, CLDN1, TMEFF1, CHCHD10, GABARAP, PRPH, HPD, CCT3, ADPRS, WDFY4, TPH1, TARDBP, BAG1, AGT, PITPNM1, VCP, EIF2AK3, CELF1, ERN1, TMEM106B, FLNC, LRRK2, SPAST, CD63, ERBB2, FGF2, PMP22, FAS, RCC1, HNRNPK, SUN3, RAB5A, MMRN1, PIAS4, TAB3, MMP3, SLC25A1, POLR3B, PABPC1, APOE, CYP1A2, FST, MBL2, REG1A, OGG1, UBC, RAD23B, CRYM, LRP5, ATXN1, ITM2B, PON1, ABCE1, XRCC4, MAPT, UPF3A, CACNA1A, LIFR, HDAC9, RMDN2, ALB, NUP205, GABARAPL1, PON3, HTT, CPXM2, IRF3, OR2F1, KCNJ11, PDC, FOS, ERGIC1, RAPGEF2, HAAO, CSF2, FGB, ANXA11, CFL1, SUMO4, MYO6, GBA2, NEFH, GPC3, NUP188, PTPRT, FKBP9, IKBKG, SNX1, EREG, IGHMBP2, SYNE1, HEXA, BCAR1, TAX1BP1, BECN1, ATXN3, MIF, MT3, TNFRSF1A, KIT, SNRPB2, CASP4, IL22RA1, SCN3A, HEXB, TECR, LCT, RPS4X, SMARCA5, PTHLH, ZNHIT3, HGF, SLC7A10, CHST3, MDFIC, SENP1, HNRNPH1, REN, ORC1, DDX5, DCX, SUGP1, UFD1, LSM14A, NTRK1, GOT2, GAD1, DNMT3A, CAPN2, AOPEP, TUBE1, NSF, CSF3, PLEK, ATG16L1, YBX1, S100A6, SLC25A28, ABCC6, RCVRN, CD38, CST3, CA3, PFN1, GRN, HMBS, EXOSC10, MIA, TNPO1, MAP3K1, ZNF253, NUMB, ZFYVE27, SOCS3, AGXT, FUT4, DNAJA1, DAB1, MAP1LC3B, SPG11, PXK, ADARB1, CXCL12, KCNQ5, GABARAPL2, PRKCE, HDAC2, MTHFSD, SLC52A2, FBN1, VDAC1, ADCYAP1, RMDN3, CRP, ATG14, FBL, ATOH7, AARS2, CAPZA1, TNFSF10, OSBPL3, GLCE, KHDRBS1, NIPA1, GPX3, CYP7B1, NRAS, FLCN, GPR162, ABCD1, BANK1, AGFG2, STATH, CNTFR, CD8A, MTREX, TIAM1, GATM, HNRNPU, COPS2, LOX, GGCT, MYH7, ACSL5, CD68, CS, TPH2, NRG1, HSPA1L, MMUT, IMMT, VMA21, ROCK2, HFE, C2, P4HTM, AR, RASL12, ASPSCR1, ATG7, RBFOX3, ANXA1, SLC35G1, RAN, C19orf12, ATP6V0D2, NLN, KCNT1, ALPP, PCNX1, GOLM2, USO1, MT-ND4, IGFBP3, TBL1XR1, LAMP2, MAP1LC3A, ST3GAL6, NDUFB2, CD5, CD34, TRIP4, PHOX2B, CAV2, SORCS2, LUM, CRYAB, DDOST, RPL38, HSPB6, NXF1, STAU1, ATP6V0A2, KCNQ3, GEM, EIF4ENIF1, TUB, RAI1, HLA-DRA, KCNJ8, RAB32, STIP1, NLRP3, PGBD5, GDAP1, MOBP, MDH1, HLA-DRB5, AKR1C2, NOC2L, GFAP, ATF5, SELE, CFAP54, CD74, KYNU, TUBA4A, HESX1, DOCK4, HNMT, CAV1, FXR2, PAK1, HHIP, UBE2L3, ACO1, PDYN, SLC25A37, ACTB, CTSD, CHMP2B, APOA4, IFNAR1, ATM, PSMD4, SYT9, JAG2, NUP62, HMOX1, CTCF, ACSL1, KDSR, RERE, DCTN4, BDNF, HFM1, CDA, CUL1, NR3C1, ACSM3, VMP1, KIFBP, JUN, SRY, GH1, GFER, ELP2, PCNA, IL10, TMEM185A, EP300, GSTM1, SCNN1A, NPY, LNPK, RTN4R, TMT1A, CHI3L1, NAT2, TBC1D1, CCNF, SPINK5, NUCB1, SCN4A, ARPP21, WDR35, ZDHHC6, JTB, APC, PVALB, GRB10, CALB1, MET, CADM1, LYPD4, FABP9, APP, RGPD2, GSN, ULK1, ALYREF, TRIO, GAP43, ALS2, SNRPC, TRPV2, DES, MICU2, CX3CL1, RBM14, SELENOP, ATP13A1, PHGDH, SH3TC2, INPP5J, SOCS2, CD22, MFSD8, MAPK3, KIFAP3, SPAG8, RAD51, TRPM7, H2AX, EEF1D, MPZ, LMNA, WASHC2C, RAB7A, LAT2, GARS1, SNCB, MARVELD2, ITGAM, UHRF2, BTNL2, XAF1, RPS6, FMO1, EXOSC9, ATG10, VAPB, DDX17, SLC19A1, PON2, CACNA1H, NFATC1, HSPA1A, ARNT, UBXN6, LILRA2, GSTA1, SMN2, EIF3A, CFC1, CCL2, DNAJB2, ABCA7, DNAAF9, ABCC8, SPI1, CHCHD3, MFSD11, CREBBP, RRM1, DNM1, P4HB, PTPRF, RORC, CHCHD4, SQSTM1, GYPE, BCAP31, ITPR2, HDAC3, CXCL10, ZNF208, VCL, INTU, STK3, TENM1, RBP4, RNF130, KCNJ10, UNK, KANK1, CRHR2, LCN2, TSPO, MTMR2, C9, CYBB, RFK, ELANE, NQO1, YAP1, BAG3, STUB1, NBR1, HSPE1, SPG21, HRAS, WASHC1, ENPP2, NCKIPSD, C9orf72, DICER1, TP53, STXBP3, ZEB1, HINT1, CHMP2A, ITGB3, RBL1, S100A4, RNPC3, RBM20, CYC1, GCG, TYW3, NPY4R, ATP8A2, VRK1, CDC7, HNRNPDL, ASPM, EWSR1, SMN1, KEAP1, ACE, EGR2, E2F4, FGF21, EIF4EBP1, STK39, CAMK2G, NPC1, ANPEP, ZPR1, MND1, GAA, GLE1, APEX1, DMD, F2R, UNC13B, DDHD1, SGPL1, CYP2D6, NPR3, CDK4, LAMP1, UBE2V1, GHR, TTN, PIK3CD, RYR1, CYP1A1, CCDC3, SOD2, RRAD, MASP2, DHFR, SLC7A5, GRM1, CTSG, H1-3, CHD7, SH3RF1, IGF1R, STMN1, B2M, GLA, AIF1, EHHADH, PHOX2A, CSE1L, ATG12, S100B, NUP42, TPP1, GRIP1, WDFY3, ITPR1, GLB1, MAP1B, KCNH6, NPTXR, TFRC, AKAP13, EDN1, IGFBP6, OSBP, USP10, KCNIP3, NEDD4L, LY6E, COMMD1, F9, CAPN1, DHTKD1, RNASE1, KDM2B, CCDC91, MSX2, TNFAIP1, FA2H, PVR, FMR1, CALM1, TECPR2, DDX3X, RALGDS, CSNK2A1, SIGLEC7, TBP, NMD3, SIRT2, LIF, MMP10, PDGFB, GLRX2, TRIP11, IL23A, GSK3A, LIN28A, FXR1, GPT2, DNAJB6, DNAH10, CHCHD6, GEMIN2, ABL1, TDP1, INA, NR1I2, RET, RBMS3, ABCB1, RAB38, RNASE4, PLEKHG5, LRP10, SLC52A1, UBE2D2, RBX1, SNAP25, BCL2, RASA1, MPO, IFNK, NONO, OXR1, AAAS, ETF1, SIGMAR1, ERBB4, IFNB1, DDIT3, LRSAM1, CASP8, VSNL1, SLC1A1, IFT43, PSPN, XDH, TYMP, SMCR8, HSP90AA1, HLA-DQB1, HPRT1, RNF5, MATR3, ZFYVE1, SUMO1, AURKB, ATAD3A, DENND11, CTSA, SMG1, IGFBP5, CHMP3, C7orf57, ZHX2, SLC39A6, DCC, KCNQ2, SLC6A3, TSHZ1, SLC52A3, CNTF, DPP6, UBTD2, NEK8, TMEM37, SRRM2, KRT75, ATP13A2, PRMT1, IL6, TOX, PTBP1, MAOB, NOS3, KPNA3, KANSL1, GRIA4, ATL1, PINK1, PPP1R12C, GSTZ1, DBR1, OPTN, ATP6V0A4, ANKRD27, CHCHD2, CAMK2N2, RALY, MICA, UPF2, UPF1, RICTOR, STMN2, EIF4G1, GLRX, RASGRF1, UBQLN1, TOMM20, SFPQ, YWHAQ, ANKRD17, CHKA, LITAF, NSD1, LGALS4, DNAJB1, IL7, KNTC1, SLC1A3, PDIA2, CLEC4C, SHOX, NMB, RNMT, PIK3CG, TNFRSF8, GPNMB, PSEN2, HAS1, MBP, SLC18A3, PRNP, RREB1, CYLD, UQCC6, MAK16, SIGLEC9, DERL1, ANAPC11, ODAD2, APTX, TFEB, RRM2, PSEN1, WIPI1, IL17A, FOSB, NKTR, ELN, ABL2, KIF1A, GBA1, UPF3B, LIX1, SNX32, NFIC, TCIRG1, C7, FLT3LG, NUP214, PCSK2, ADAM10, CX3CR1, LRP1, ENO2, MPG, CD4, TTR, ERCC8, NAIP, INS, RAB6A, MAP2, IGF2, TBKBP1, SPRR2A, SYVN1, PARK7, DBP, PKD1, BET1, NFE2L2, GLT8D1, PRL, FGD4, UBR5, BRAF, GJB1, AGFG1, PARP1, CCR5, ANXA2, NOS2, SLC11A2, CR1, TPSG1, GRIK1, DISC1, NOTCH3, LIG4, AKAP9, SOD3, MOB3B, BAX, CSF2RA, GNE, TLR4, CHI3L2, NUCLEOLIN, ACKR3, NSFL1C, LYZ, CTSH, PIK3C3, B4GALNT1, OXT, DRD3, SDHB, CA1, SCAF4, WDHD1, LRP12, NEK1, AFMID, PRMT8, TREM2, ERVW-1, VPS18, PPM1A, SREBF1, LSM2, C5AR1, TRIM63, NT5C3B, GC, RAF1, ZFYVE26, RB1CC1, MFN2, CDH1, PTEN, NOTCH2, CNTN4, DDX6, STAT5B, ERLIN1, SLC12A6, STN1, DESI2, MMP7, CEBPD, EIF4H, SHBG, SUMO3, TIMELESS, DECR1, H2AZ1, SPART, PPP1CB, ABCC1, VAPA, MAF, FOXO3, PNKP, LIPC, SYNM, C3, TUBA4B, MT-ATP6, ARHGEF28, PPA1, MAP6, TNF, TMOD4, MMP9, TBK1, TMBIM4, BSCL2, SS18L1, CHIT1, GRIA2, CP, SPG7, POLI, CHAT, HNRNPH2, TLR2, ARHGDIB, SOX5, GAPDH, GPT, SH2B2, POLG, NGLY1, KLF4, MECP2, COQ2, TRAF6, ANKHD1, MAP3K4, UTS2R, DPYSL3, CHAF1A, DNM1L, NEUROG2, DROSHA, BCL2L1, WASHC4, HSPB8, ATF3, MEF2C, SOX2, MOV10, CLIP2, SLC18A2, KRT36, ELK3, TNFRSF11A, CHEK2, EIF2D, HDAC8, GZMM, BEST1, ATF4, FTO, RENBP, INPP5B, PNPLA6, TXN, DDX53, HDAC4, SOD1, CXCL1, GRIA1, NDUFB3, COIL, CAMTA1, FGF8, ZNF512B, ATR, ATXN2, FLII, VIM, CASP3, NOP56, TNFRSF1B, CAPRIN1, ATF6, TREM1, TPPP, PIK3CA, ZBTB38, NGF, IL1B, OCM2, MYC, SNCG, SCFD1, FLT4, MYH14, SLTM, RAB11A, ERCC6L2, MADD, WASHC5, L1CAM, MEF2D, RXRG, GHRH, CYCS, TNNI3, SORD, TET2, XIRP2, SVIP, CLU, EMD, TDO2, NBPF19, RARA, HNRNPA2B1, BLZF1, GPR15, FKBP1A, CHRFAM7A, GHRHR, CYP27A1, CLEC10A, KNG1, ELP3, G3BP1, ATXN8, STAT3, FCGR3A, SCN7A, SYNCRIP, DLG1, RELA, TNIP1, ACP1, HOMER1, TF, LPL, MED25, COX4I1, RNF13, WASHC3, TTBK2, CGAS, VDR, XPO5, SORT1, INSR, GRPR, SLC17A5, PYY, IL4, BCL11B, SACM1L, CFTR, AMH, HNRNPA1, IDUA, NRXN3, SCUBE2, FGF4, CAT, ELAVL2, PICK1, ZNF436, ATP7B, CTSS, CASP7, SQLE, KPNA4, MT-CYB, CCDC22, CSH2, CCS, NUTM2B, PLXNA3, IL12A, CD33, FNIP1, STAU2, TXNL1, TFAM, SLC17A7, HLA-A, CDC42, FNBP1, CHRNA3, RBM45, GPI, CXCL8, APRT, WDR41, ZNF763, CXCR4, NANOG, LEP, TNFRSF11B, GDF15, MT-ND1, CD2, PTPN11, SLC7A7, HSPA8, PARG, IGFBP1, EPO, CACNA1S, KIF1B, GBE1, BIRC3, RAC1, BRD3, HNRNPM, GGNBP2, MME, LZTS3, FBXO43, EEA1, MTOR, IRF7, PLEC, EGLN3, ATG4B, G2E3, SIRT1, SETX, PLXNA2, VPS54, CERT1, EYA1, ZNF704, DIO2, C5, PMCH, PPARGC1A, HNRNPA3, MAPK1, ELAVL1, GRIA3, CREB1, FAF2, XRCC1, SLCO1A2, BMPR2, RPN2, SRSF1, WIPI2, IFNA1, RHO, SPTLC1, CHRNA4, SNCA, PLCG2, MT-ND2, PURA, ISL1, SIL1, UBQLN2, NAP1L1, GSR, IL18RAP, ERLIN2, HSD17B1, KITLG, SSNA1, POLDIP3, BBS9, SRSF2, NFKB1, NPC2, TAF15, HSPA5, TP53BP1, CFD, SARM1, CHRNB4, CELA3B, SLU7, SKP1, FAF1, MIGA2, TRIM2, FLT1, STING1, ADHFE1, HSPA4, CLIP1, RUFY3, IL6R, FANCC, ZNF687, RAB7B, GLUD2, CA2, GATA3, DHX40, MYOD1, XBP1

Column: Table_4.xlsx-ClinVar_query_results-Gene_s
Genes (95): MAPT, DAO, UNC13A, PFN1, MATR3, FIG4, ANXA11, SARM1, GLE1, CHRNB4, SPG11, IGHMBP2, SYNE1, HNRNPA1, TARDBP, SPTLC1, KANK1, SIGMAR1, TBK1, SPAST, HSPB1, VCP, ERLIN1, KIF5A, ATL1, EWSR1, CAPN14, HNRNPU, KBTBD13, CCNF, ERBB4, VAPB, SCFD1, C9orf72, VRK1, ANG, UBQLN2, DCTN1, DDX20, PON1, IFT74, GRN, ABCA7, PON3, SPG7, CACNA1A, NIPA1, CHRNA4, SPART, NEFH, TNIP1, HNRNPA2B1, PON2, USH2A, SLC52A3, PNPLA6, CHCHD10, TPP1, TUBA4A, PLEKHG5, SQSTM1, SOD1, DDHD1, CHMP2B, ALS2, GLT8D1, TAF15, NEK1, MOBP, CYLD, DYNC1H1, TFG, TIA1, OPTN, DNAH9, WDR7, ATXN2, PSEN2, HSPB3, DNAJC7, CACNA1H, SETX, TRPM7, FUS, P4HB, C19orf12, PRNP, ELP3, CFAP410, SLC52A2, CHRNA3, SS18L1, UBQLN1, PARK7, TRPM4

Column: Table_4.xlsx-ClinVar_filtered_variants-Gene_s
Genes (41): TBK1, SIGMAR1, CYLD, ALS2, UBQLN2, TFG, SOD1, SQSTM1, C19orf12, HNRNPA1, SLC52A2, SYNE1, SPTLC1, SLC52A3, HNRNPA2B1, FIG4, TUBA4A, ANXA11, FUS, NEK1, VAPB, TARDBP, KIF5A, ERBB4, CHCHD10, CHMP2B, CCNF, DCTN1, PLEKHG5, CHRNA3, MATR3, VCP, GRN, ERLIN1, MAPT, PFN1, SETX, SPG11, PARK7, DAO, OPTN

Column: Table_4.xlsx-ClinVar_exclusive_genes-C19ORF12
Genes (8): CHMP2B, SLC52A3, CHRNA3, DCTN1, TUBA4A, ERLIN1, SLC52A2, GRN

Column: Table_4.xlsx-GWAS_query_results-REPORTED_GENE_S
Genes (205): MYO18B, RPS6KA1, NKAIN3, STON1, C5orf15, NOG, SLC9A9, CNTLN, MRAS, SLITRK1, WWC2, SCN7A, LRRC8C, ARK2C, ALDH3A1, ACSL5, LRFN2, FAM167A, SLC39A11, ANKS1B, ITPR2, RBM19, LAMA3, SCFD1, ERBB4, ANKRD29, SLC28A3, ATP2B2, FBXO15, SEC16B, ABCG1, PDGFRL, PCSK5, NT5C1A, PFKP, KIF5A, BMPR1B, TAPT1, ABCC12, PPP2R5D, CSMD1, UNC13A, IQCF5, LAMA2, NUDT12, PTPRF, FANK1, TLL1, NEDD4L, TBXAS1, DACH1, CELF4, NEUROG2, CXCR4, PSD3, CTNND2, RYR3, ZNF700, B4GALT6, IFT74, PAX3, LIPC, INPP5B, SSTR4, PTH2R, PPP2R2D, TAFA1, SLC25A12, CNOT2, NRXN3, MGLL, TP53I11, ZNF28, CSNK1G3, KIFAP3, CREB5, PLIN1, GNA14, RAB3GAP2, CAMTA1, DOCK4, KIAA0513, CALN1, SLC5A8, HADH, ADAMTS18, C6orf132, TBK1, TRPM8, MSC, BEND7, ERG, CD2AP, SELL, SNX19, CSNK1A1L, ARHGEF2, LDHC, SLCO2A1, TYRP1, GSE1, CLMB, KALRN, NTRK3, KDM4A, ZNF746, BOD1L1, TMEM132E, SYT16, ZNF354A, ETNPPL, IDE, OR52K1, WAPL, ADAMTSL3, DPP6, NME9, ASB13, NR3C2, SMARCA2, OLFM4, RBMS1, ATXN1, SLC10A2, CX3CR1, SYNPO2, MOBP, KCTD16, NPEPPS, CAMK1G, SDC1, SREBF2, FAT3, STOX1, PRR23E, INTS6, GLRX5, NFASC, NFATC2, TNIP1, CNTN5, EPB41, ICE1, MACROD2, BRINP3, C9orf72, SEMA6A, ZFP64, ALCAM, CPNE4, RP1L1, METTL21A, ATXN3, EFEMP1, INPP4B, PIEZO2, IFRD1, ANK3, TSPAN9, RNF19A, PMP22, PROCR, CEP250, RTCA, ITGA9, ARAP2, CENPV, CHODL, FLI1, KCNMB2, LRRTM4, ANXA3, MAP3K7, ZFYVE26, ASIC2, CFAP410, MAT2B, RGS6, LPIN2, HOXD10, ADGRD1, CRBN, TFAP2A, HOXC13, AUTS2, ST6GALNAC5, CHD2, MASP1, CNTN4, FGF9, FYN, TMEM132B, THRB, ST3GAL3, C20orf173, TMPRSS2, SUSD1, DISC1, SARM1, TBC1D1, SOD1, DPF1, TRAPPC12, SP4, ADAMTSL1

Column: Table_4.xlsx-GWAS_query_results-MAPPED_GENE; Table_4.xlsx-GWAS_query_results-SNP_GENE_IDS
Genes (110): PSD3, ATXN3, ABCC12, NME9, PCSK5, PROCR, TBK1, ST3GAL3, SCFD1, NRXN3, TIAM1, ARAP2, LAMA3, PTPRN2, MRAS, KCNG2, ASIC2, ATP2B2, LRRC8C, OLFM4, KIF5A, RGS6, CFAP410, ERICH6B, KIFAP3, ANK3, KDM4A, SLC9A8, SYNPO2, NFATC2, MOBP, METTL21A, C9orf72, SARM1, MASP1, PTPRF, ANXA3, NEDD4L, TBC1D1, G2E3, KCNS3, IDE, WASHC5, ANKS1B, ZFP64, SLC9A9, CHODL, ADGRD1, DISC1, FHDC1, SUSD2, CTNND2, EPB41, COMMD10, ATXN1, TNIP1, ARHGEF2, INPP4B, CCDC192, CPNE4, OPCML, GSE1, STK36, NT5C1A, CLVS1, SQLE, ABCG1, RBM19, TFAP2A, MORN2, MACROD2, PDGFRL, TBXAS1, ERBB4, PTH2R, KALRN, APTX, CLCN3, CNTN4, DPP6, SUSD1, CNOT2, KIAA0513, ADAMTSL1, TMEM132B, LAMA2, TSPAN9, ZFYVE26, ITPR2, SLC25A12, SCN7A, MOB3B, LDHC, SOD1, SLC39A11, CREB5, CCSER1, TAF8, ERGIC1, IFRD1, UNC13A, HOXD10, NPEPPS, ITGA9, CAMTA1, CALN1, DACH1, ACSL5, PPP2R2D, NFASC

Column: Table_4.xlsx-GWAS_filtered_variants-REPORTED_GENE_S
Genes (24): CTNND2, IDE, C9orf72, UNC13A, CAMTA1, TMPRSS2, SCFD1, CFAP410, LRFN2, SOD1, ZNF746, NUDT12, KIFAP3, ITGA9, IQCF5, MOBP, KIF5A, DPP6, ACSL5, ADGRD1, PFKP, SARM1, ALCAM, TBK1

Column: Table_4.xlsx-GWAS_filtered_variants-MAPPED_GENE; Table_4.xlsx-GWAS_filtered_variants-SNP_GENE_IDS
Genes (28): CTNND2, C9orf72, TNIP1, SLC9A8, ADGRD1, MOBP, SOD1, CLCN3, UNC13A, MOB3B, OPCML, KIF5A, TBK1, PTPRN2, CAMTA1, G2E3, ERICH6B, ITGA9, SCFD1, ACSL5, KIFAP3, TIAM1, SUSD2, DPP6, SARM1, CFAP410, IDE, ERGIC1
